Paper: PMC11679211
Gene lists read by software from the paper's tables and supplementary files (Rummagene). Names were converted to human gene symbols, whatever the organism studied; row order is not kept.

Column: sensors-24-08082.nxml-Table_1-Mode
Genes (5): BAG6, C6orf47, CLIC1, GPANK1, PRB3
